Gene lists read by software from the paper's tables and supplementary files (Rummagene). Names were converted to human gene symbols, whatever the organism studied; row order is not kept.

Genes (7): RPS13, RPS15, RPS16, RPS17, RPS18, RPS19, RPS20
Column: prbm-15-2717.nxml--Number_1
Caption: each item being examined to judge internal consistency and single-overall correlation. As shown in **Table 5**  Results of the Internal Consistency Reliability Test of the Zhengchong Behaviour ScaleS11S12S13S14S15S16S17S18S19S20

Paper: PMC9512285
